Paper: PMC10703880
Gene lists read by software from the paper's tables and supplementary files (Rummagene). Names were converted to human gene symbols, whatever the organism studied; row order is not kept.

Column: 41598_2023_Article_48961.nxml--Gene
Caption: adopting SYBR Green (Bio-Rad, Hercules, CA). Utilizing the 2−ΔΔCT method, data from the threshold cycle**1**  The sequences of primer pairs for target genesTOB1TOB2BTG1BTG2BTG3BTG4GAPDH
Genes (7): TOB2 GAPDH BTG3 BTG4 BTG1 TOB1 BTG2
